Paper: PMC11812214
Source: Rummagene, which extracts columns of genes from supplementary tables. Genes are given as human symbols even where the study used another organism, and not in the table's order.

Column: 12967_2025_Article_6196.nxml-Table_1-Gene_name
Genes (8): ARHGAP1, JUP, LMNA, LMNB1, RHOG, SYNE1, TMPO, VCL

Column: 12967_2025_6196_MOESM2_ESM.xls-S2_PPI_MCODE_Cluster-Table_S2_Six_highly_correlated_protein_subclusters_among_the_up-regulated_proteins_Cytoscape-MCOD_analysis
Genes (98): ARHGAP1, CCDC47, CCT2, CCT3, CCT4, CCT5, CCT6A, CCT8, CHCHD3, CUL4A, CYC1, DAP3, DCTN2, DERA, DNAJA1, DNAJA2, DNAJB1, DNAJC7, DNAJC9, ENO1, FEN1, GAPDH, GPI, HSP90AA1, HSP90AB1, HSPA14, HSPA1A, HSPA4, HSPA5, HSPA8, HSPA9, HSPD1, JUP, KDM1A, KIF23, KIF5B, LDHA, LMNA, LMNB1, MRPL48, MRPL9, MRPS18B, MRPS22, MRPS7, MSH6, NSFL1C, NUP153, NUP155, NUP43, NUP93, PCNA, PFDN2, PKM, PRKDC, PSMA4, PSMA7, PSMB2, PSMB3, PSMC6, PSMD1, PSMD11, PSMD12, PSMD14, PSMD2, PSMD4, PSMG1, PTCD3, PTGES3, RAD21, RFC2, RFC3, RFC4, RFC5, RHOG, RPN1, SKP1, SLC1A5, SLC25A12, SLC25A13, SRP54, SRPRB, SSR3, STIP1, STUB1, SYNE1, TALDO1, TKT, TMPO, TOMM40, TPI1, TSFM, UCHL3, UCHL5, USP10, VCL, YWHAB, YWHAE, YWHAZ

Column: 12967_2025_6196_MOESM2_ESM.xls-S3_40_CoGRG_9_interGene-Table_S3_40_genes_related_to_the_core_steps_of_glycolysis_CoGRG_and_inter_9_genes_upregulated_at_both_protein_and_mRNA_levels
Genes (31): ALDOA, ALDOB, ALDOC, BPGM, ENO1, ENO2, ENO3, FBP1, GAPDH, GPI, HK1, HK2, HK3, HKDC1, LDHA, LDHB, PDHA1, PDHB, PFKFB1, PFKFB2, PFKFB3, PFKFB4, PFKL, PFKM, PFKP, PGAM1, PGAM2, PGAM4, PGK1, PKM, TPI1
